Gene lists read by software from the paper's tables and supplementary files (Rummagene). Names were converted to human gene symbols, whatever the organism studied; row order is not kept.

Genes (15): FUT8 CTSZ WAS XPC DMD NANOG ADCY9 HBB SMC5 RAG1 CCR5 NACA IL2RG CAPNS1 RHOD
Column: gks268.nxml--Target_characterization
Caption: genome editing in coding and non-coding sequences of the human genome (Figure 1 and **Table 1**)  Meganucleases and targetsGenebCCR5XPCRhoTCAAACCATTGTACTCCAGCCTGGSMC5L1RAG1HBBNANOGNACAFUT8ADCY9p53.7CAPNS113.96CTSZWASDMDIL2RG

Paper: PMC3401453
